Gene lists read by software from the paper's tables and supplementary files (Rummagene). Names were converted to human gene symbols, whatever the organism studied; row order is not kept.

Genes (6): APAF1 AIFM1 TP53 BAX BCL10 TP73
Column: pone.0088965.pdf-1-bGene_symbol

Paper: PMC3938458
